Paper: PMC10930509
Source: Rummagene, which extracts columns of genes from supplementary tables. Genes are given as human symbols even where the study used another organism, and not in the table's order.

Column: animals-14-00803.nxml-Table_1-Genes
Genes (17): THY1, STRA8, ZBTB16, PTPRC, PIWIL2, POU5F1, NANOG, DPPA3, NT5E, DDX4, CD34, SOX2, UCHL1, AR, WT1, DAZL, GAPDH

Column: animals-14-00803.nxml-Table_2-Marker
Genes (9): SOX2, NANOG, PIWIL2, DPPA3, DAZL, STRA8, NT5E, DDX4, POU5F1
